Paper: PMC12707444
Source: Rummagene, which extracts columns of genes from supplementary tables. Genes are given as human symbols even where the study used another organism, and not in the table's order.

Column: raon-59-4-raon-2025-0025.nxml-TABLE_2-Patient
Genes (6): KRT1, KRT3, KRT4, KRT5, KRT7, KRT9
